Gene lists read by software from the paper's tables and supplementary files (Rummagene). Names were converted to human gene symbols, whatever the organism studied; row order is not kept.

Genes (2179): HPRT1 TIMP2 BCCIP RPA1 PABPC4 TCP1 TPI1 APIP DNM2 TTR CSTF3 SPON1 ASPN RPL8 CMAS MSH2 ZFAND6 AZU1 CASK SMAD1 ITGA4 ATE1 RAVER1 EML4 SNRPB CSK PPL LLGL2 RBM4 RPL29 THYN1 CAT RPS6KA1 CDC42EP1 SH2D4A LSM6 ACSL1 PPP1R18 MAP1LC3B MTREX RPA2 COPE MPP1 JUP STMN1 CNPY3 APEX1 PLA2G4A CARHSP1 NAGK RRBP1 FAF2 PDLIM3 TXNRD1 MMS19 LANCL1 GNG12 UTRN PURB NUP88 LZTFL1 EHD1 GLIPR2 SEC24B HNRNPU RBM17 NOLC1 ATP6V0D1 SUGP2 ACBD3 HDAC2 WASHC5 PRDX6 RRAGD HDLBP NRAS ATP1A1 SHC1 LIN7C ARPC5 LAMA3 SPIN1 CANX MCCC1 ACSF2 RECK AS3MT NDRG2 FASN PSMC3 MYO6 COL1A1 FN3KRP XPOT SAP18 RPL36 GNAI2 ME2 ILF2 CCDC25 RPS3A LSM2 SMAD2 PPP2R2A PDLIM5 KIAA1217 POGLUT1 MAPK14 COL12A1 POFUT2 HARS1 COG3 TJP3 CHORDC1 PTPRA CSDE1 TCEA1 PHPT1 SEC62 ERC1 PLCG1 TP53I3 PARK7 SMARCA5 ELMO1 CELF2 SNX6 CFI L3HYPDH STK10 ROBO2 UGDH MTARC2 STT3B AGPAT3 AGT WNK1 RBM22 COASY PDHA1 NPNT UBE2I MYH14 DERA DDX1 DDX5 LACTB PLGRKT NCKAP1 RAB18 CPOX SORD YTHDF3 TARDBP IVD EIF4H SERPINB1 EIF4G1 SRSF4 EEF2 AP1G1 NHLRC2 PSMA6 FGF2 LYST VPS45 NFIC LRPPRC SCFD2 ROCK1 F11R RBBP9 SNU13 CRYAB OGDH PRDX3 CFL2 PTCD1 NONO NIBAN1 GNA14 PRXL2A PFDN2 CAVIN2 REEP5 WBP11 RPS8 GNAI3 ABLIM1 IQGAP1 FLII FIS1 MCM2 RPS3 RBM42 GCDH IKBKB GIT1 ARHGAP17 TLN2 SH3BGRL DRG1 STAG1 NCK2 DSP NSUN2 CORO1B CDH11 AFDN CCAR1 NPLOC4 CDC42BPB PSME3 MBNL1 ITIH5 XPO7 STK4 ECPAS HAGH ARL2 LUC7L FIP1L1 DNAJB11 NUCKS1 PCBP1 LMNA PSMB5 GPRC5A HSD17B11 PRPF19 CARS1 IFI35 TOMM40 PDPR UBXN1 PTPA PPIL4 MAP4 GCA PCBP2 MICOS13 ATP5PD DOCK6 PHB2 TFAM COXFA4 IPO9 ST13 CKAP5 SOD2 CTR9 YWHAQ HEXA DHX9 ACLY CUL5 WASHC2C NDUFB5 GTPBP1 RTN3 ARRB1 SRP68 ATP5PB LIMCH1 ACADS ALAD TES ATP2A2 POLR2E TMED10 COL4A6 PCMT1 EEA1 GDI1 PQBP1 TIMP3 EML3 STK38L NCBP3 PCCA TPP2 PTPRM TBCD SMARCA2 KDM1A PGM3 AUH RABGAP1 RRM1 SMAP1 ACADSB MSH6 NCOR2 CAPG SRRM1 PSMD11 SLC44A2 ALDH9A1 PUF60 NUDT2 UBA1 HIRIP3 TGFBR3 AFG3L2 ASL ZC3H15 NUP155 NUP153 IPO5 BMI1 PIN1 PSMC1 DENND10 TRRAP NAXD PGAM1 PSMD5 MYO1B RCN2 VSIR CALD1 TAGLN2 VPS33A SKIC8 RBM47 RAB34 PRMT5 NIT2 PCOLCE STK24 SACM1L TMED9 ALCAM AP3B1 FBLN5 CCNY DPP4 NDUFB6 IST1 RUVBL2 GALK2 SERHL2 NOP16 CAP2 GUCY1B1 CPSF7 PRDX4 SGCD ZC3H4 NDUFV1 CNN2 NDUFA10 EFHD2 FUBP3 PDCD6 WBP2 HDGF SFTPB KPNA6 COPS5 SF3B4 SUPT5H KIF2A AIP PPA2 POLR2A SCCPDH LUC7L3 PRCP DRC9 EIF1AX HK1 BCAT2 PID1 HNMT TBCB DDX42 MSRA RPS25 SAFB2 COL5A1 LAMB1 DHFR TLN1 TXLNA ABCE1 PPP2R1A AP2B1 SART1 PRPF6 PRPF4 PSME1 NHP2 ADD3 LONP1 FXR2 EOGT PRDX2 OCLN USO1 ANXA6 LMNB2 PELP1 SEC23IP PICALM AMPD2 LAP3 P4HA1 RPL26 CNOT12 PNN EIF3M SNRPC COMMD2 EXOSC7 RAE1 ALDH1A3 SUCLG1 PSME2 WDFY1 MCM3 PLPP3 DPT VIM NFKB1 WIPI2 HACE1 DHX15 MAP2K2 ACTN4 PTGFRN SMAD4 PLEKHF2 TAF15 VDAC2 ITGA5 TF ANXA5 BCKDHA STX7 MACF1 UGGT1 AQP1 PSMB4 PRKAG1 INF2 TM9SF3 PLXDC2 ANKFY1 MECP2 ALDH3A2 GBA1 CD81 ARCN1 LANCL2 DNAJC3 RBM5 ESD EFEMP2 NAGA PALM CAPN2 PLOD1 HYAL2 OPA1 TCOF1 PYCR3 GFUS CA2 CLIC2 GNL3 CCT6A LRRC40 PRKACA PSIP1 QDPR DECR1 RER1 SHTN1 GGA2 ACTA2 DOCK9 MTOR ALDH6A1 ACTR10 HOOK3 PGRMC2 PGD HMGN5 CDK6 PFKL TUBA4A CFAP20 CUL4A GNB2 RPS6KB1 YWHAH GPS1 EXOSC9 PCIF1 MYDGF NRF1 NXF1 ANPEP TSPAN15 ECI2 GOT2 BDH2 BZW2 RAB3GAP1 CYFIP1 ACTR2 USP14 CLIP2 PDCD4 PEAK1 NMRAL1 UBE2M OSBPL3 EXOC5 DNM1L ATP1B1 GIPC1 RBMX MFAP1 GTF2B LIMS2 XRCC6 COPS2 CD58 HNRNPC JAM3 RHOC SMC1A PTK7 EDC4 PODN TMED1 AGO1 XRCC5 PLCB3 SND1 PPP1CA ACTL6A PHB1 METAP1 TRIM2 COL18A1 PRMT1 UBE3A GSK3A TNPO3 TTC7A LTBP2 COLEC12 GSTM3 IRF2BP1 SSU72 GOLGA3 ABCA7 PPME1 UBE2V2 MCCC2 COL14A1 PI4KA PDHB SF3A2 PNPT1 LYN OAT GLG1 MAT2B PLXNB2 NCOA5 SEC24D ELAVL1 ACTR3 SLC44A1 AIMP2 STIP1 PPT1 CRIP2 GNB4 PI4K2A GCLM GLRX3 DAG1 JAK1 FRG1 THOP1 KANK3 RPS2 SLC25A4 ACSS3 GABARAP ENPP4 CYGB PGK2 ARFGAP3 PLS1 CAND1 DAD1 TIPRL CBR4 JCAD SRP54 MAN2B1 CNBP SBSPON SIN3A LRRC47 FN1 TMOD1 PCBD2 DCTN5 FBN2 COPS4 DNAJC7 CRYZ ATG7 RALB LDHA CCDC47 PPP1R7 NUP98 EP300 SORT1 BANF1 HSPA12B TXN ERLIN2 PARVB GARS1 ACTR1B TNC ACSL4 NUP85 RBP4 HSPD1 RAN ACYP1 APMAP PML PGM2L1 SIRT2 CLASP2 KPNA4 ARR3 STOML2 UBA6 FETUB DCUN1D1 PSMD1 ZNF462 PAPSS2 SSBP1 G6PD MAP2K1 SEPHS1 RPL11 CGN BROX CKAP4 SRSF3 NNT SYNM PUM2 VAT1 TRIP12 THY1 PPP1R12C EIF4A3 CDH13 NCLN CTSH LAMTOR3 PDLIM2 BCAP31 YWHAZ HSPA5 DPYSL2 P3H3 EEF1G ERAP1 RPL22 NPM1 SARNP CTDSPL2 SHMT2 ZYX PPP2R5D SNF8 EVPL ACVRL1 FLOT2 SEC22B ANKMY2 TINAGL1 SELENBP1 SYPL1 ASRGL1 UBE4B RAB22A ERMP1 ESYT1 ASAH1 PDP1 NQO1 REM1 NES SNRNP40 SUN1 ARIH1 PABPC1 STX11 THOC5 HSPA4 PPID DPP3 LASP1 LCN2 PARP1 BRD4 AQP5 PCNA SSRP1 CAST GALNT2 CTTN UBA2 HPCAL1 CSNK2B NR3C1 NACA CCDC102A CHD4 SNW1 STAU1 ISG15 RPS6 CUL3 PSAP PDIA3 RDX CTNND1 CGGBP1 CHMP2A EPB41L2 VASP VCL SRSF7 NDUFC2 GANAB CAPRIN1 MAPKAPK3 WARS1 RPRD1B ITGAV GBE1 CD9 PURA RCC1 CYP17A1 CD2AP EPB41L1 SF3B6 TRIP6 EIF2S1 ARHGAP18 LIMS1 ABCF1 SEPTIN7 ASPSCR1 PRKAR1A FUCA1 SKIC3 PDE6D SNRPA1 CTNNB1 FAM162B RNPS1 HK3 VAPB DNAJB4 RPS28 ITPR1 FBLIM1 CAD DNAJC9 RAC1 TMEM201 TJP1 SUCLA2 AP2S1 PTPN11 CSRP2 MTAP NDUFA2 SARS1 SRRT LMO7 FBXO22 OLFML1 SNAP23 NUP54 PNKP SLC25A24 DCTN4 NID2 CYRIB ENOPH1 RAB5A HIBADH ANXA11 MMRN2 ESYT2 EIF5A SERPINA5 PPFIBP1 FKBP9 WDR5 ETHE1 GNAQ VTA1 PLOD3 GATD3 RBM26 RAB21 CDC5L ITGB1 EPHX1 AKR1A1 WDR37 NMNAT1 TEAD1 DYNC1LI2 APRT KTN1 SRSF11 ADPGK PPIB ATP6V1B2 SQOR SRC SCAMP3 CPNE1 AKAP1 NPEPL1 MCM6 SEC23A PLEKHO2 MSN PSMD3 DPF2 ESAM BAIAP2 TARS1 DCPS SPTBN1 TSLIG3B TMA16 MYL9 NIP7 EHD4 PRKAA1 NAPA SMARCB1 TOP1 NUP107 MAP1S RABGAP1L PTP4A2 IQGAP2 PACS1 PSMA7 MTDH DPM1 AHNAK PSMD2 TOP2B AP1B1 RAPGEF3 PPP1R8 RP2 UFL1 TPM3 ADAR RAB8A SNRPA ACO1 FKBP5 C9 PALLD DDAH2 SCFD1 YWHAB ME1 CCT8 PLSCR3 DYNC1H1 PSMB7 SVIL PPP2R5A ABCG4 LRBA SCAF4 OSBPL9 OXSR1 AGK CTSZ HNRNPDL PSMD6 FARP1 IARS2 ATP5F1A PRKACB AK2 SAMM50 RNF114 PA2G4 BGN PARVA ZC3HAV1L U2AF1L4 PCCB STX4 KPNA1 ABRAXAS2 IK SFTPD HNRNPAB ALDOC HSPB1 RAB5B DNAJC13 SPTLC1 ABHD14B MAPRE3 ROCK2 GSR MAP2K6 PPP1CB HCFC1 GSK3B DDX31 HSPA1A G3BP1 EIF4B PRRC1 HERC4 DBNL TFG CWC15 PTK2 SRM HSDL2 U2SURP GNA11 TBCA TNS3 MRC2 ANK1 VPS36 PLRG1 PTER EPS8L2 TECR NFIX CD47 TIA1 RAC3 RBM39 NUP205 UFD1 SNX2 PYGB VPS26C XPO1 TTLL3 DDX3X MDH2 PGM2 STK38 KIF5B AP2M1 EIF2S2 MYO1C ADAM10 NDUFB11 RPS17 RAD21 RHOB TSG101 ANXA4 ITGA9 CHERP DIABLO SLC25A11 GNA13 TPM4 CSTF1 CTSA CACYBP ANXA7 LAMP2 VDAC3 STUB1 RPS13 DMD ARF4 SWAP70 COTL1 CIRBP STAG2 RNF2 ATIC HNRNPH2 LRP1 PYGL FBN1 DNAJB6 IDH3G EXOC3 HNRNPL FERMT3 GSN TWF2 VCAN PAPSS1 ADSS1 CLIC4 ERO1A TMX1 C1QBP NDUFB9 AAMDC RANGAP1 PARD6B ATP6V1E1 ERBIN NT5DC2 MTCH1 SLCO2A1 YES1 VTN COPG2 PCYOX1L ITGA6 LPCAT1 SEPTIN4 PGLYRP1 EPB41L3 RBBP7 FKBP3 CASKIN2 MKRN2 PRPF40A AP2A1 AHSA1 IARS1 RBM25 HIP1 ENO1 MYOF PECAM1 SORBS3 DGKA SLC25A20 RAB7A CPT2 SART3 PKP2 STRN WDR1 ATXN2L FNBP1L PRPF38A NUP133 B4GALT1 DENND4C GLUD1 RAB10 COL4A1 SH3KBP1 PPWD1 CSPG4 SSB STRAP EIF2S3 ARFGAP2 MCM4 MAPK12 NSF GYG1 SLC4A1 ERP44 ADH5 COPS7A ANXA1 TKFC ADIPOQ SNRNP200 GRB2 VSIG10L MAPK1 COL4A2 IDH3A KPNB1 FLNA RBMS2 CPNE2 GNPDA2 ARPC2 SUCLG2 WWC2 ACAP2 FLOT1 RPLP2 LIMA1 AGRN SF1 DDX23 DAZAP1 RANBP1 VPS52 CCDC186 DSC2 SEC13 HSPH1 EPS8L1 ELOB GCN1 PSMB10 SORBS2 PIN4 CRYL1 CPNE3 ARHGAP1 CORO1A CPSF6 CSE1L RPL36AL LXN LTF CCT5 FCGRT WDR44 LIMD1 ELP1 ARHGEF1 CAPZA2 ATOX1 YBX3 NMT1 PLCD1 GMFB HADHA PAPOLA NFYA RILPL1 NDUFA8 RCOR3 FKBP11 YBX1 CCT3 PRELID3B TXNRD2 ATP2B1 MAGT1 STOM PGM5 DNAJC8 PREP PPM1A STAT1 ARL6IP5 EWSR1 VPS72 PSMD8 NOP58 SNRPG PHF5A SMARCD2 SEPTIN2 PPP2R5E IGF2BP2 FTO ACTB PPP1R9B ARL1 PAK2 FLNB DCN DYNLL1 KRT18 KARS1 HUWE1 LGALS1 GULP1 PPP6C SERPINH1 FUBP1 BCKDK IDH2 ECHS1 LMCD1 NUDT21 MIF FHL2 PRRC2C OCIAD1 SDHA PPM1F UBXN4 MRI1 PRELP PSMC6 OSBP ILKAP PSMA2 PRDX1 WDR18 TM9SF2 COL5A2 MAPRE2 PTBP1 HP1BP3 HNRNPH1 YARS1 MAP3K20 CGNL1 PDCD6IP GRHPR HDGFL2 TMED4 EHD3 PSMC5 KRT8 EPB41 TENT2 PDLIM1 GTF3C4 LAMB3 COL4A5 TNS2 SNX9 NUP160 NDUFS1 SYNPO CBX3 COPS3 ALDH7A1 PPP3CA COL6A5 CTPS2 RPL31 SUN2 COL15A1 SPAG7 EXOC7 SYNCRIP IKBIP LAMA5 SMCHD1 ARID1A TBL1XR1 SUPT4H1 LAMA4 MME EIF4E SMARCE1 ETFDH NID1 RBM10 NUDCD1 RAD50 RPLP0 EIF2B2 SCEL NPC2 TLE1 KLC1 CLCC1 PDS5A PIP4K2A AMOT PGM1 RNASET2 CHMP1A FLNC TTLL12 TRIM25 HSD17B4 HNRNPM MCTP1 RRAS RARS1 HSPG2 PRPF8 ADGRE5 AK1 PBXIP1 SNRPD2 TRIM3 PGAM2 TRNT1 TANC2 CTSC RPS5 ECH1 DLST UBAP2L SSH3 KHSRP ATXN10 PRKCA MATR3 M6PR GATAD2B HDHD2 ERP29 ALB BTF3L4 FNBP1 EHHADH CSNK2A2 TOMM70 ATP6V1D RHOT1 KDM3B PRAF2 GIT2 PHRF1 UBA3 NUDC COBLL1 CELF1 SCP2 HS1BP3 PLEC TMLHE AHCYL1 ABLIM2 CPM ABI1 CAV1 RHOA GOT1 PTGR1 FHOD1 CHD2 PXN LYVE1 PRPS1 ISYNA1 PPP1R12A SNCG TRADD LAMC1 PSMC2 OLA1 RELA PALS1 FMNL3 RTCB AP2A2 EHD2 FAM162A GOLPH3 DNAJC10 CD93 FKBP4 NEBL AHCY GDI2 HSPA8 TRA2B PDIA6 SCARB2 MAP2 PFKM CDK5RAP3 MCAM NDUFS7 ARFIP1 EEF1A1 ASH2L MAP2K3 U2AF2 TBX3 MYH11 NDUFB10 LRRC57 TGM2 SMNDC1 GSTK1 MVP LMAN2 TRAPPC3 OXCT1 EPCAM DYNLL2 SFPQ EIF2A PRPF31 FAM120A ACTR1A CNOT7 IGF2BP3 DPYSL3 NIBAN2 NT5C2 EIF2B1 GABPA RRAS2 THUMPD1 LSM4 LHPP ANP32E ACAT2 PKP3 NFYC CEP192 DYNC1I2 NUMA1 UNC45A ACADVL FSTL1 GTF2I EEF1E1 MCM7 SYMPK HGS GALK1 MGST1 DCTN3 CDC37 IL33 ATP5IF1 PSMD12 CCDC6 TPRKB TST PSMB2 MAPRE1 CALU UCHL5 DIS3L2 ATP6V1H NUTF2 SNRPD3 H6PD DES CAB39 RBFOX2 CUL4B RPL3 SLC4A1AP NAE1 PKM HTATSF1 ITGA1 NDUFS4 DOCK1 CNPY2 KLC2 CAV2 SLC34A2 NUB1 RALA PKN2 SPART ARL3 EFEMP1 NCK1 RPL35 TCAF1 GALM BLMH AKT3 FARSA NAPSA GTF3C2 SEC31A YWHAE MOGS SERPINB5 LGALS3 NIPSNAP2 OGN LACTB2 DARS1 MYBBP1A CHCHD3 CZIB PCYT1A PRKCSH AK3 SH3GL1 PLIN3 PCYOX1 SAMHD1 CCT2 NDUFA9 RPS18 PIR DRAP1 SNX3 NDUFS3 NFIB GMPS CBX5 AACS EPN2 RBM8A RPS20 SF3B1 MLEC SON FARSB SMC3 PSMA1 ICAM1 AMT GPC4 ARAP3 MGST3 ARMC10 HMBS ALDH2 HNRNPLL AKT2 NCBP2 XIRP2 HSD17B13 CPSF3 LMNB1 RNF20 MTMR12 SEPTIN11 LRPAP1 CD34 SEC14L2 TAGLN NDUFV3 CTSD EPM2AIP1 COL1A2 HYOU1 SOD1 BSG FKBP2 NANS EIF2AK2 CNP PAFAH1B3 SEC14L4 NT5E SEC24C CUL1 GSPT1 SLC39A7 PPA1 HMGCL DDX39B DPEP1 CLINT1 DDOST RPL27A USP39 PPP4R3A PDCD10 CS RCC2 NAPRT CDC42 TMPO TGFB1I1 TRAP1 RPL19 PIP4K2B FABP5 CLTC EPHX2 PSMD14 STXBP3 CHAMP1 SRP72 MMUT CTSB ECI1 ANXA3 PRKG1 HAT1 ACP1 ACAA1 DNAJC11 ELANE VPS35 PPIC RAP2B MAOA MYEF2 TSN NUMB WDR82 BCAM GNL1 RPL24 APPL1 GNG5 RPS27A USP4 NARS1 TRIP10 MAP1B FMO2 PGK1 SEPTIN9 NDUFS2 VPS26A COL6A2 DLAT RIPK1 ZMAT2 HACL2 VPS13C TNPO1 LSM14A NEB DDX6 ADSL HDAC1 STK3 USP5 DIAPH2 POLR2M PSMD7 SPAG9 BCLAF1 P3H1 MAT2A RPS6KA3 ATP5F1B GLS TXNL4A ATP5PO ACIN1 RAB1B TJP2 INPP5B COPB2 PDGFRB THBD NFIA NIPSNAP1 COL4A4 RBM3 TBC1D2B MSI1 ANP32A ERLIN1 HSPA12A AP3M1 PALD1 RMDN1 PRKAR2A WDR77 KIF13B RAB14 USP9X ACAT1 SSR4 DHRS7 DDX17 SIRT5 PAIP1 CCDC124 PPHLN1 CRTAP ZNF326 HIBCH LPP IDE UFC1 RPS10 CAMK2D FHL1 PDIA4 STON2 OSBPL1A PDXP PSMD10 SH3BP1 PSMB1 CD44 LTBP4 DDX46 COPZ1 NTPCR MPI SRPK2 STT3A PSMA5 STAT5A CORO1C UBTF TOR1AIP1 DNAH7 NPEPPS RTN1 PPIH CYTH2 ILK AOX1 SPCS2 ACSL5 CMBL RPL10A SAFB CWF19L1 ANKRD13A SNX27 TRIM28 RAB1A OTUB1 STK25 ENAH RTCA BAG5 TMED7 SRSF9 BPNT1 GMDS TMX3 MAP4K4 NOSIP DLG1 ABLIM3 TUFM LGMN EXOC6B SPTAN1 CAPNS1 SPATS2L UPF1 FKBP1A CUL7 FBP1 SF3B2 IDH1 PLAA ACTN1 TMOD3 ABRACL DKC1 SLC25A3 RBM45 CLIC1 FAM50A GMPPB HIP1R PPP2R5C ALDH18A1 EIF4G2 NASP PSMB3 APOB GUCY1A1 RASIP1 CA4 LRRC59 CTNNBL1 UGP2 EML2 CUL2 PRKAR2B TMEM263 MOB1B STAT6 PDS5B EXOC1 RAB11B PGGT1B PTPN1 ADK WASF2 S100A9 APOH CNN1 OLFML3 CDH1 CAPN1 DPYD BLVRA COPZ2 GNS DAPK2 PDAP1 EPB41L5 LBR XPNPEP1 ALDH5A1 DERL1 MCU CC2D1B KRT7 SEC11A CRK BZW1 IGF2R CNDP2 USP47 PRDX5 HNRNPA2B1 ACSS2 RPS7 SF3A1 CHMP5 ATP6V1A API5 GCLC RPL32 CCT4 PIP4K2C PLEKHA5 RPL30 AKR1B1 YTHDC1 MPST SREK1 NSFL1C SLK ECHDC1 QARS1 MTHFD1 TWF1 PPP1R14A TSPO PON3 CCT7 HADH ZFR SORBS1 GYS1 ITPKB BLVRB YKT6 DLD PYM1 BCL2L2 SLC27A1 SMU1 NUCLEOLIN OSGEP MPRIP HSPA9 RBMS1 HNRNPH3 ARF6 CCAR2 CLEC14A LAMP1 FXR1 SNRNP70 ZC3H13 GOLGA4 HSP90AB1 AP3D1 MYLK TPT1 MCM5 NUDT9 DDB1 SYNPO2 TIAL1 NOP10 TBC1D17 RPS14 APEH EIF5 TSFM RFX1 VAPA LDHB NEK7 SEPTIN8 CDC42BPG HNRNPUL2 COPA NADK2 ARF1 GAPVD1 MAPK3 TPM1 PRKCH LARP7 STXBP2 NKX2-1 NAA15 CCDC22 DHRS11 RPS21 KHDRBS1 VWA5A PHEX CDC42BPA PSMA3 CLIC5 GNB1 NOP56 ILF3 PLG EIF5B PHC2 S100A8 DDRGK1 TTN CSNK2A1 ACAA2 SUPT6H ALDH16A1 EFR3A TTC38 ADD1 SRPRA PPIG FMNL2 SERBP1 RAP2C LYPLAL1 KNG1 MAP2K4 COL6A1 RASAL2 NCBP1 KRAS FNTA SH3GLB1 PMM2 HMGN3 FKBP15 CPT1A RALY HNRNPA3 DSG2 HSD17B10 RAP1A CSNK1A1 HEBP1 CDC42EP4 CD109 ARHGDIB DNAJB1 NPTN TGFBI RNF40 SRSF6 MAPK10 RPL21 VCP GSTA1 PXDN CNN3 SNRPB2 ALDH1L2 OGT SARS2 NEXN CHMP4B AP1M1 EPPK1 GPD2 SBDS PHF6 ARPC1B MTCH2 CNOT1 RAB5C ARHGAP35 PSMD13 HADHB WFS1 SF3A3 PPM1G EFTUD2 HINT1 LSM8 MYO1D RPS11 GNAI1 CALR CALCRL ADNP AGER VBP1 PSPC1 CTNNA1 RAB2A LRRFIP2 SRGAP2 GPD1L PHLDB1 LCP1 IDH3B TIMM44 RAB6A SEC14L3 SNX1 HSP90B1 CTSK PON2 KANK2 SLC16A1 CARM1 HEXB TKT RPL28 ACO2 ZNF207 RO60 SDCBP DYSF SF3B3 TCERG1 TPR ASS1 CDKL3 NDUFB7 TPP1 ISOC1 ARPC3 TAX1BP3 MANF F13A1 SCPEP1 FKBP10 SAE1 APPL2 NAMPT NRP1 CORO2B CA3 TMEM33 KLC4 HNRNPR SPTB PTGS1 PBRM1 PTPN12 ZC3H18 ALDOA ATL3 IMPA1 EMILIN1 ARL8B STAT3 EPRS1 XRN2 CTBP2 MDH1 PITPNA FH CACNA2D1 EXOSC4 RUVBL1 METAP2 BICD2 POLR2B FERMT2 IPO7 AIFM1 POFUT1 PITPNB WASL NUP93 UBR4 SPR IMMT ACAD8 ITGA3 ERGIC1 ACSS1 PFAS SAR1A PACSIN3 RSU1 PSMC4 EIF4A2 PPP5C PDIA5 RAI14 MARS1 NIPBL RPS9 SENP3 FMR1 NHERF2 NDUFA11 KIF4A TNPO2 NDUFA7 MESD DENR PACSIN2 TPPP3 RTF1 YLPM1 PRP4K PDHX TMEM119 DNAJA2 LMAN1 ARHGDIA FBL ACTN2 SUPT16H HRG PDE5A PMPCA GLO1 SNRPF SDHC THRAP3 CDH5 PGAM5 CFL1 PSMA4 RPL4 PPIL1 DNPEP VPS29 RAB8B HMGB2 FGA NECAP2 UACA SLC25A10 GNPDA1 GPI DCAF7 RAD23B HYCC1 TUBB PDXDC1 DHRS1 COL6A3 SFXN1 MYH10 LAMC2 COPB1 EXOSC6 CCDC93 NAGLU SRSF1 TMEM43 PPP1R21 PEPD FCHO2 LTA4H DIAPH1 CLDN18 CLASP1 PLS3 G3BP2 LNPEP RPS27L SCAMP4 PRKCD ARHGEF2 FGG GLYR1 GFPT1 USP7 GLUL CAP1 SMARCC2 BUB3 SDF2
Column: jciinsight-9-181228-s144.xlsx-4_90min_non-dependent-Unnamed_1

Genes (2179): PPP2R1A EIF4H SH3KBP1 DRC9 GFPT1 ESYT1 RHOA PLG LACTB2 MAGT1 ATP6V1H NES RAB22A PRP4K PRELP AQP5 ERMP1 PCIF1 RABGAP1 FUBP1 CORO1B NOP58 FTO ITGA6 NUP155 ALDOA CMAS SRSF11 COG3 CTPS2 HDAC1 PLPP3 HACL2 ATP5PB COPZ2 STAT6 PSPC1 TTLL3 TRNT1 RPS6KB1 EXOC5 SLK ZNF462 SRRT FHL2 GCN1 SMU1 SEC24B SEC24C CPOX ACSS3 PPID SARNP BCL2L2 LDHA MSRA ITGB1 DHRS1 XPOT PLCB3 DLD RAD23B ANXA4 POFUT2 COPS4 CHMP5 HNRNPLL ISG15 ARL3 CPM AAMDC LBR PMPCA PTPN1 YTHDC1 NID1 COL1A1 TEAD1 HERC4 PGM2 MCM7 MPI RAC1 ARHGAP18 TRIM3 RFX1 RPS10 PDCD6IP OSBPL3 LNPEP ALAD DPP4 RCC1 ARHGAP35 MSH6 IARS1 APOB COL14A1 ZYX SLC25A24 STX7 ALDH1A3 PRPF19 LAMC2 VTN SRSF3 ZNF326 NUCKS1 PURB SERHL2 ENO1 ITPKB USP7 DNAJC11 RAVER1 CD34 PGD EXOSC4 LTF NEB PYGL HAT1 UTRN PSMC2 PFKL GSR HADHA SUPT4H1 ARHGEF2 ALDH6A1 SCFD1 CTSB BLMH ACAD8 LYPLAL1 LAMB3 RPA2 SPTB MAP3K20 NDUFS3 TSN NEK7 SYNPO MTHFD1 NFIC CLCC1 U2SURP DPEP1 IDH1 EPCAM LAP3 AACS APMAP TCOF1 CLIC2 NCBP3 FKBP4 VSIR RAB3GAP1 PQBP1 YLPM1 PSMD1 EPN2 SCEL IFI35 YES1 PDXP DNAJC9 RTCA PSMA3 PABPC4 IDH3A LRRFIP2 MAPK1 ABHD14B EIF2S3 SKIC8 PCMT1 FN3KRP RBFOX2 LGALS3 NDUFB5 HEBP1 SPART PIP4K2C KHDRBS1 PBRM1 NUDT21 RBBP7 CTNNB1 ARPC2 GLIPR2 SDF2 PLSCR3 MCM3 RBM25 P3H3 EMILIN1 DOCK1 RPS28 MYH10 MAP4K4 SEC62 STAT1 EIF4A3 LIN7C MAP1S PLCD1 VCL APPL1 TPM4 CCNY MME LIMS2 ATIC DNAJC13 YTHDF3 PPP2R2A MTOR CHMP4B SRP54 NID2 FKBP1A TSG101 CTNNA1 RASIP1 EIF5 SRSF4 VPS52 NXF1 PGAM2 TMPO ACSF2 SF3B4 ALDH16A1 ACSL4 PSMD7 NIPBL SAE1 MKRN2 SF3B3 HMGN3 COL12A1 GARS1 WDFY1 HSPA8 RHOB PLXDC2 SCPEP1 COL4A6 TECR RPS17 CALCRL PDCD4 RARS1 PDIA3 CLINT1 CA4 TIAL1 FBLIM1 CLTC MAT2B CCAR2 NONO ANXA7 CHORDC1 COASY CNPY3 SIN3A SEPTIN7 OGDH PDHB PKP3 GLO1 CPNE3 STUB1 FLII KIF5B RBMX PLA2G4A COL4A1 OTUB1 GNG5 PKN2 RAB6A DSG2 LUC7L ASH2L SEPTIN9 PAPSS2 SPAG9 AP2A1 MCM6 OGN SLC4A1 RAB1A GNB2 KRT7 BCAP31 THRAP3 CARS1 PTPN11 HADHB PRRC2C PHF6 TPT1 RAP2B GAPVD1 SPON1 ROCK1 VBP1 COL4A2 HSPA5 COL4A4 AMT G3BP1 RAB18 CAT GNAI1 STK38L L3HYPDH FGG PSMA2 GFUS KANK2 TXNL4A RPL30 CSTF3 BCKDHA TNS3 SSBP1 VCP PGAM1 MDH1 GOLPH3 SHTN1 NUCLEOLIN MTARC2 MYDGF BAG5 NEXN NARS1 CAV2 SNRPB CYFIP1 ESYT2 CCT2 SH3BGRL STRN LSM14A TSPAN15 CPNE2 FXR1 PSMD10 MCM5 USP4 KIF4A RTN3 COBLL1 MCCC1 CACYBP GCA THYN1 EFTUD2 CDC42BPG HSPA9 ACTR2 CD2AP RAPGEF3 EOGT DPT TAGLN2 PPP4R3A WFS1 RNF114 NDUFS7 DPYD ADNP ACTR1B SLC34A2 LAMB1 SARS2 NDUFA7 RBM42 LANCL1 GALNT2 GPI XPO7 PA2G4 TUBB AGPAT3 PARVB XRCC5 MAPK12 FLNB SCFD2 SHC1 MCU CNN3 STT3A CAPZA2 SNF8 EIF2AK2 ILF2 PALLD SACM1L ITGA3 NANS ARF1 NACA PPP1R8 YBX3 PPT1 LDHB VPS35 TES UGP2 TMEM201 ECI1 DAPK2 NDRG2 CLASP2 SSRP1 SLC44A2 GSN PLEKHO2 FLOT2 PSMC3 NUP160 PUF60 MAP2 CDC42BPA ADAR VPS72 POGLUT1 SUCLA2 NUMA1 RECK PSME1 ZC3H15 MYBBP1A TXN SUPT6H REEP5 RAB14 STAG2 RAB7A EFEMP2 NAPRT CUL4B CD47 IDH2 PSMA4 ERO1A EPB41L3 WDR5 STXBP2 HSPD1 PGM3 DSC2 UBXN4 STAT3 PHEX GPD2 HSPA12A MESD TRAPPC3 GALM DNAJB1 CAVIN2 CD81 ATP5PO MYLK PELP1 CWC15 TTLL12 PLIN3 PHB2 PTK2 IQGAP1 COL15A1 WARS1 GPRC5A ERAP1 TPM3 SORT1 HIP1R SF3B1 PCYOX1L LTBP2 SUCLG1 NDUFV3 TBC1D17 FERMT3 SELENBP1 DNAJC7 RPL35 CCT3 GLG1 SRGAP2 TUFM CNDP2 PTP4A2 UCHL5 EIF1AX GCDH MDH2 SLC16A1 ILKAP PITPNB AMPD2 OGT COPG2 PSMB4 CFL1 PACSIN2 RALB SPR TTC38 PODN COL5A2 SLC25A11 PKP2 ASL MYEF2 TBC1D2B SF1 ZMAT2 OLFML1 SRPK2 MTCH1 COL6A3 APPL2 PXDN SCAF4 PREP ALDH7A1 GMPPB DNAJB4 ICAM1 GOT1 CCT5 ACSL1 PSMC6 HNRNPC RPL3 PPP2R5C HSPA1A PPP2R5E PRPF31 DPP3 DCAF7 EML3 KLC2 CCDC47 AP3D1 HSPG2 USO1 CANX RASAL2 DDX6 RTCB GUCY1B1 UBE3A EIF2S2 RPS3A CDK6 SCAMP4 ROCK2 FKBP10 IST1 NSUN2 PTGR1 ITGA4 PLEKHA5 NOSIP PSAP ABRAXAS2 AKAP1 PTPRA PBXIP1 FLNC EML4 DHX15 LRRC47 FHOD1 CYTH2 ETHE1 FBLN5 BPNT1 ARPC3 ALDOC ASS1 PAK2 PRKCSH HNRNPA2B1 AIMP2 UPF1 PPP1R21 TSFM CLIC4 HYAL2 CHERP NCOR2 STMN1 PLS3 FBXO22 BTF3L4 TCERG1 RNF2 PRPF8 NIBAN1 TOP2B NAMPT LHPP CRYL1 EXOSC7 TMED10 EEF2 FAM120A NCK1 MMUT TINAGL1 CNP DDX3X TPP2 SEPTIN4 PRKAR2A NDUFS4 RBM47 NUB1 SEC31A TXNRD2 AGRN BICD2 EPHX1 FGA TP53I3 GNB4 CARHSP1 KIF13B BAIAP2 PXN LIMD1 CLEC14A SNX3 UFD1 ARPC1B XRN2 TRIP6 BUB3 ILK SRSF7 EPB41L1 ARMC10 PABPC1 ATP6V1E1 COL18A1 PLS1 AGK DGKA RRM1 PRPF40A FN1 SSB COL6A2 CAV1 CHCHD3 KARS1 PYCR3 VDAC2 GDI2 GTF3C2 NUP205 ETFDH ESAM PNN GNA14 RAC3 GPD1L CHAMP1 PSMC1 WASHC2C STAT5A CASK SF3A3 PSMD6 PPP1R12C PSMD2 GLYR1 COL6A5 CTNND1 INPP5B NUP107 ANP32A PNPT1 THOC5 RPS6 TOMM40 MAPKAPK3 UFL1 PLXNB2 PTPN12 NPM1 GIT2 GDI1 SNCG CALR NFIA CDK5RAP3 LAMP2 CSTF1 NDUFA8 LAMC1 ISYNA1 DYNC1I2 SERPINB5 TGFB1I1 SDHC CSE1L LCP1 LRP1 GMPS FMNL2 CDC42EP1 DSP SNX27 CGN PLRG1 SNX1 ACTR3 BANF1 CALU DCUN1D1 CTBP2 HNRNPDL IMPA1 MVP APEH PGM5 FKBP9 DOCK6 PYM1 NHP2 ENAH CNBP STAU1 CTDSPL2 AP2B1 CELF2 NCBP1 ATP6V1D PUM2 TMED1 VPS36 CAP1 PURA GCLM TJP3 ANP32E CTR9 FBN2 SH3BP1 TFAM FIP1L1 KDM1A RPS14 PAFAH1B3 PCBP1 RPL11 PRKAR2B NAPSA ERGIC1 YBX1 ARL2 SCAMP3 GNAQ LMNB1 SGCD NIT2 DAD1 DPM1 RPL29 FAF2 CSNK2A2 CFAP20 GNAI3 ECHS1 OCIAD1 NSF KDM3B SH3GL1 CPSF6 UGGT1 CNOT1 JUP RELA YKT6 ERP44 RRBP1 UBE2V2 PDS5B SPCS2 DES PPP2R5A HYCC1 MARS1 ADK NFYC EEF1E1 NDUFC2 POLR2M CAP2 NADK2 TM9SF3 COL4A5 GABARAP CNN1 EFR3A TSLIG3B ABI1 TARDBP CRTAP AKT3 PGM1 ARCN1 PSMB2 CCAR1 MFAP1 TLN1 ACIN1 UBTF AP2M1 DPF2 RRAS2 DCN PCBD2 CFI ARFIP1 EML2 SMARCC2 CHMP1A GLUD1 SRP68 LXN SMNDC1 SBSPON PPP3CA TJP2 MYH14 FARSA SEPTIN11 SREK1 LAMTOR3 TTN FKBP15 GUCY1A1 OPA1 NMT1 EXOC7 SFPQ ATP5F1B HSPA4 NUMB PRKAR1A TMED4 ACADS CDC37 CRK SVIL PDLIM5 ARFGAP3 MOGS ALDH5A1 GATD3 DENND10 LIMCH1 UNC45A LMAN1 ABCE1 ABRACL PPL DCTN1 TRIP12 SNX9 HEXA CEP192 PPP1R18 HARS1 RBMS2 NDUFV1 LSM2 PARP1 CCT6A NHLRC2 CCT8 CCDC22 SMARCE1 BMI1 ARFGAP2 IQGAP2 ALDH3A2 SNRPG ELP1 RPL36 PDHX RAP2C DDOST P4HA1 HDHD2 GMFB BCAT2 ZFR SMAD4 TMEM33 ASAH1 ACTR1A COPS5 ALCAM TPM1 TKT DNAJC8 PRKACB CC2D1B RBM5 PSMD14 PSMC5 PRPF38A ARID1A DIABLO CORO1C TBL1XR1 MBNL1 PEAK1 NDUFA2 SLC25A4 QDPR MAPK3 PTPRM PHB1 CARM1 BCCIP LACTB PPIH RILPL1 PGLYRP1 HNRNPA3 SPTLC1 CNOT7 EEF1A1 CSK RAD21 HDGF PSMB5 ACSS1 COPE MYOF RPRD1B TPP1 IVD PSMA5 RPS11 SNRPD2 SNRNP70 PTCD1 SSU72 SLC44A1 LSM8 SEC14L4 LANCL2 LSM6 MAP2K4 SEC11A GOLGA3 GALK1 RNASET2 AHCY ATG7 EVPL DHFR TIMM44 SSH3 ELOB MGST1 RPA1 STON2 CA3 PRPF4 DEK CCT7 IDH3B OSBPL9 FLOT1 DIAPH1 GLRX3 DIAPH2 RAB1B TRIM28 MIF SARS1 ACTN4 ROBO2 COPS3 LCN2 NIP7 TNPO2 SUPT5H TOP1 CHD4 ALDH9A1 PPP1CB PDE6D EEA1 PSMA1 DDB1 AGT DPYSL2 PGK2 RSU1 RAB5A POLR2A NFYA SFTPB EHD1 CAPN1 EHHADH C1QBP NIPSNAP1 NTPCR RPL4 LTBP4 EWSR1 ITGA9 RAE1 BDH2 COPB1 SEPTIN8 WASL YWHAQ PDLIM3 NNT CRIP2 LRPAP1 JCAD SOD1 ATE1 NPLOC4 GTF2B NOP56 PRPF6 PSMB1 AZU1 LYST NPEPL1 SFXN1 SMARCA5 IGF2R PDXDC1 HNRNPUL2 ACLY NHERF2 TKFC SUGP2 CDC5L DRG1 SYPL1 DIS3L2 ACTN1 HNRNPM ARF6 CAPG SERPINA5 RRAS SEPHS1 FKBP2 PLCG1 CCDC124 MTDH COLGALT1 ERC1 DAG1 CAND1 CTSK PPP1R9B TM9SF2 SHMT2 AQP1 GOT2 TRAP1 CMBL SYNCRIP DYSF FIS1 NUDT9 HGS CSPG4 SNRPD3 EDC4 TARS1 CORO2B TLN2 RPL36AL CLIC5 DNAH7 SH3GLB1 ACSS2 RPL31 PRELID3B TRIM2 APRT NUTF2 TPR PPIG GIPC1 ACYP1 EHD3 MAPK10 UBE2M TXNRD1 CAPRIN1 P3H1 CALD1 PRDX2 RCOR3 RNPS1 RBM22 SWAP70 ASRGL1 DYNC1LI2 CAMK2D FNTA PRDX3 OSBPL1A ACTN2 PCYT1A PSIP1 YWHAZ OSBP OSGEP MPRIP F13A1 FXR2 PHF5A WWC2 KPNA4 EXOSC9 B4GALT1 MLEC ARR3 NPC2 EPPK1 PSMA7 THBD CDH5 CELF1 EIF4E CORO1A HNRNPH1 MAPRE1 ARHGDIB STK24 TRADD PFKM PDE5A TCEA1 EIF5B RABGAP1L LPCAT1 BRD4 PHRF1 HIP1 HSPA12B FLNA ALDH2 IGF2BP3 CAPNS1 PI4K2A NUP54 RUVBL1 EXOC6B LYVE1 AP3B1 NUP153 EIF2S1 ATXN10 NOP16 RAB11B ACP1 SAMM50 LRRC59 LUC7L3 EIF2B2 HIRIP3 ADPGK IGF2BP2 CSDE1 TAF15 HTATSF1 ARL1 GNL3 SNRPA1 DCTN3 NAGLU HAGH GLUL BSG FHL1 IPO7 MANF SMC1A KRAS RBMS1 ATP1B1 KPNA6 EEF1G LTA4H FSTL1 CIRBP SUCLG2 MAP4 NDUFA10 COL1A2 SORBS1 TXLNA ASPN RIPK1 GSTK1 RPL10A TBCB SNRNP200 MAP2K3 FH TLE1 UBA6 COPS2 ARRB1 ALDH1L2 WDR1 DNAJB6 ARL6IP5 PARD6B NSFL1C STIP1 PAPOLA PHLDB1 SON CHD2 IL33 STK25 OLFML3 ARHGEF1 LIMS1 ACO2 CDH11 PGGT1B PAPSS1 CSNK2B ESD VAPA PCCB USP47 FBN1 CRYAB PSMB10 MACF1 TMED9 PSME3 ITIH5 PPP1R7 UBAP2L NFIX HUWE1 EIF5A RPS5 TMED7 NUP93 TOR1AIP1 DKC1 AP1G1 STOML2 TMOD1 ATP5F1A ADGRE5 EPM2AIP1 ACVRL1 USP9X VWA5A SCARB2 SRP72 FRG1 SART3 CGGBP1 PPFIBP1 SAMHD1 EPB41L5 UBA3 SEPTIN2 ANXA11 FMR1 MPP1 RALA NDUFB6 TTC7A NCLN THUMPD1 CYGB EPS8L1 TRA2B PDCD10 UBA2 HOOK3 MCCC2 RAB10 HMGCL COLEC12 ECH1 TAX1BP3 TGFBI SCCPDH CZIB TNS2 MYL9 RPL8 NMNAT1 ACADVL SYMPK DERA DDX17 PACSIN3 TWF2 DNPEP PTK7 SMC3 PLOD1 RPS18 MOB1B CAST AK1 DLST SAR1A NQO1 RBP4 EIF2A TOMM70 SLCO2A1 NCK2 EPHX2 RPS27A MYH11 HACE1 MRI1 MAPRE2 GNG12 VCAN PSMD13 RANGAP1 PSMD5 SEC14L2 RDX RAD50 PPIL1 RCC2 ITGA1 LRRC57 GIT1 KLC4 RPS21 ME2 ADD1 STRAP PSMD12 PSMB3 PSMD8 TIMP2 NT5DC2 ADSL DHRS11 GYG1 FETUB LGALS1 HSDL2 RPS6KA3 MSH2 CLASP1 SMARCA2 ABCG4 ATP6V1A MRC2 DHRS7 HDLBP HIBADH ITPR1 ACAA2 LAMA3 TMX3 RPL26 UBE2I H6PD TPRKB GNL1 PDS5A HPRT1 TNPO3 PLAA LIMA1 WIPI2 SYNM AKR1B1 TMEM43 DLAT SLC39A7 CAB39 PPIL4 NDUFS1 PGRMC2 HS1BP3 PTGS1 DDX42 GSTA1 PRDX1 DNAJA2 MSN MPST GCLC PALM DNM1L HSD17B10 WBP11 CGNL1 RPS7 CTTN PTPA POLR2E SKIC3 NAGK RBM4 EXOC3 DNAJB11 PEPD PRRC1 PRKCH NUP133 NDUFB7 SMAD2 EIF4G1 GYS1 PGAM5 SPAG7 RPLP0 RHOT1 GOLGA4 VAT1 PLGRKT ISOC1 ADIPOQ HSD17B13 PPHLN1 EIF4B PMM2 MAPK14 KRT18 STXBP3 GNA11 ELAVL1 CD58 PPP1R12A VPS29 SNAP23 PSMB7 IKBIP PYGB RP2 BCLAF1 NDUFB11 VPS26A ATOX1 STX11 RPL22 KNG1 MGST3 ADAM10 APIP TAGLN CASKIN2 NT5E SCP2 KANK3 HIBCH DHX9 CNOT12 PSMD3 MTAP TBX3 KTN1 UGDH LMAN2 CUL2 PIP4K2B PALS1 CDH1 SF3B6 RAI14 FABP5 SNX6 SND1 CCDC186 IDH3G VTA1 CDKL3 COL6A1 PIR SYNPO2 CCDC93 AHNAK TGFBR3 RPS13 HRG RPS27L GNAI2 EIF4G2 AHSA1 RAB8B MSI1 ARHGAP1 MAP2K6 PPP5C YWHAB PIN1 TMX1 SERBP1 KHSRP PRKACA RBBP9 OXCT1 TTR RUVBL2 EXOC1 SNRPF PHPT1 GNPDA2 AK2 NRP1 DDX31 NDUFB10 MYO1B ARF4 NR3C1 RNF40 DNM2 ANXA3 RPS9 CUL3 GSTM3 CDH13 JAM3 ELMO1 DDAH2 ACSL5 FBP1 PDCD6 SMAP1 AMOT DCPS ELANE EHD4 CKAP4 U2AF2 GBA1 GTF3C4 MTMR12 ANXA6 EXOSC6 SEC24D MAP1LC3B SNRPB2 GNS RAB2A NAE1 S100A9 AP2A2 VAPB WNK1 TANC2 AUH ERLIN1 SEC13 DLG1 REM1 CBX5 CPT2 NASP SUN1 ASPSCR1 CYP17A1 RAB5B LZTFL1 SDCBP KPNB1 NUP85 RBM8A DNAJC3 DRAP1 PRAF2 AP1M1 PGK1 KIF2A CSNK2A1 UACA ENOPH1 EFHD2 NKX2-1 PRCP ABLIM2 CUL4A MYO1D POLR2B NDUFA9 GTPBP1 RAB21 ITGA5 ANPEP HINT1 RPL21 TENT2 FUBP3 DCTN4 VPS45 UFC1 CAPN2 NUDC NCOA5 RHOC AHCYL1 SF3B2 RALY WASHC5 ST13 LSM4 RTF1 HMGN5 SNW1 PRKAA1 BLVRB TNC LAMP1 PFDN2 DDX46 TRIP10 HCFC1 HK1 PDPR COPB2 ATP5IF1 ARIH1 PDLIM1 DDX1 AFDN STOM LAMA4 SNX2 CD9 API5 RRAGD YARS1 ERP29 DYNLL1 VDAC3 VSIG10L PFAS HNMT SAFB FGF2 RAB5C ADH5 SRRM1 SLC27A1 PLEC TF PML SORBS2 HYOU1 ARL8B ZC3HAV1L RPL28 OAT RBM10 ECI2 PPIB NEBL ARPC5 GSK3B DDX23 APOH RO60 APEX1 WDR82 PRPS1 DAZAP1 LMNA CBR4 PRDX5 NRAS NIBAN2 ANXA1 HMBS GMDS CPNE1 CRYZ ACBD3 PON3 SPTAN1 AKT2 HNRNPL PCYOX1 SRM SIRT5 TWF1 PPP1CA HNRNPH2 DYNC1H1 TMLHE TBCD FCHO2 PPM1A RBM3 ATP6V0D1 PRKCD PLOD3 PRDX4 PTBP1 GATAD2B FMNL3 NECAP2 IPO9 AOX1 NIPSNAP2 ERLIN2 TCP1 STT3B GNB1 ACTR10 GNA13 LMNB2 G6PD PDHA1 RAN EIF3M HNRNPR SEC23IP PDP1 FKBP11 FNBP1L SSR4 MAN2B1 CFL2 CTSD UBA1 ADSS1 AP2S1 SLC25A10 NAA15 IK IPO5 PACS1 PIP4K2A ITGAV PRMT1 DARS1 ABCF1 MAPRE3 AGO1 MAP2K1 CSRP2 ABCA7 PPP2R5D NUDCD1 CD44 SBDS PPA2 MMS19 NAPA DECR1 THY1 WDR37 SLC25A3 ARHGAP17 CS CLIC1 TRRAP ECPAS DDX39B ANKRD13A POFUT1 MCM4 ARHGDIA CDC42EP4 UBE4B SPATS2L TBCA RNF20 RPS3 CLDN18 AIFM1 LYN HP1BP3 PRMT5 CTSH LGMN XRCC6 ATP2B1 EPB41L2 CYRIB IRF2BP1 STX4 NMRAL1 MYO6 CUL1 PDIA4 SNRNP40 PAIP1 CNPY2 BROX DDRGK1 AKR1A1 PDIA5 METAP1 HEXB USP5 PRKCA PPM1G IKBKB SRC SOD2 COPS7A SAFB2 ATP5PD GANAB USP14 STK38 MICOS13 CUL7 HSP90B1 COPA AIP CCDC25 HDGFL2 SERPINH1 S100A8 PDLIM2 SUN2 PTER SFTPD SNRPA NFIB MAP1B RBM45 PKM HSPB1 PSMA6 SQOR SART1 C9 PCCA OCLN GLS PLEKHF2 PI4KA RANBP1 ABLIM1 TSPO ABLIM3 ZC3H18 RPL32 PARVA PNKP SNRPC STK4 GULP1 BCAM SF3A1 ACO1 HSD17B4 GPS1 LMCD1 SERPINB1 RBM17 MCM2 SMARCD2 WDR77 PSMD11 FERMT2 XPNPEP1 FARSB ME1 NRF1 SRSF6 LONP1 DOCK9 PICALM HSD17B11 ATP1A1 LMO7 OXSR1 PPP1R14A GTF2I DNAJC10 PDAP1 ANK1 ZFAND6 AGER NUP98 PRKAG1 CKAP5 RPL24 ACAA1 AK3 GNPDA1 PPM1F GPC4 DENND4C BCKDK GSK3A TCAF1 VIM ATP2A2 CAD HPCAL1 NPNT CPSF3 WASF2 SPIN1 SPTBN1 HNRNPH3 CTNNBL1 RPS6KA1 SUPT16H ACAP2 PGM2L1 ILF3 TMOD3 TRIM25 USP39 SORD ENPP4 RTN1 ANKFY1 ALDH18A1 RER1 IDE IARS2 XPO1 BGN FNBP1 DCTN5 FASN GRB2 ACTB EPB41 NT5C2 KIAA1217 STK3 MMRN2 PDIA6 MECP2 SRPRA NAGA PSME2 NOLC1 ZNF207 ACTL6A KRT8 RPL27A LAMA5 ANXA5 SMAD1 SNU13 PIN4 SDHA NAXD TIMP3 ARAP3 CCDC102A TJP1 KLC1 HNRNPU PTGFRN NDUFB9 BZW2 SLC4A1AP TIA1 MAOA CLIP2 RPS25 PARK7 CWF19L1 TST FMO2 ATP6V1B2 WDR44 STK10 MAP2K2 CNN2 PHC2 CDC42BPB FAM162A IMMT KPNA1 F11R SENP3 CPSF7 PPA1 SRSF9 FKBP3 ZC3H4 CHMP2A COXFA4 TPI1 NOP10 AP3M1 COMMD2 FUCA1 COPZ1 SIRT2 NPTN CTSZ GALK2 LASP1 DDX5 MAT2A FARP1 PPME1 PRKG1 RAB8A FKBP5 NUP88 EPS8L2 UBXN1 EIF2B1 VPS33A ECHDC1 CBX3 RAB34 LRRC40 HSPH1 NCBP2 LPP HNRNPAB PON2 DPYSL3 PCNA MCAM EFEMP1 CTSA PITPNA HDAC2 MATR3 CACNA2D1 PCOLCE TUBA4A AP1B1 TMEM263 VPS13C WDR18 MTCH2 G3BP2 GRHPR RCN2 U2AF1L4 EPRS1 XIRP2 SMCHD1 SEC22B SF3A2 DENR PPP6C ATXN2L PPWD1 DMD VPS26C ATL3 HMGB2 THOP1 RPS20 COTL1 MCTP1 UBR4 STAG1 SMARCB1 BZW1 RBM39 PID1 NFKB1 LLGL2 YWHAE GBE1 TMA16 SEC23A PPIC RMDN1 INF2 JAK1 RAP1A BLVRA ACADSB CA2 M6PR ADD3 SEC14L3 TGM2 SRSF1 CCT4 LRBA COL5A1 DBNL SORBS3 RPS8 LARP7 ACAT1 TFG NDUFA11 LRPPRC CD109 AFG3L2 RPL19 NCKAP1 MYO1C METAP2 ACAT2 ANKMY2 MTREX YWHAH GGA2 ZC3H13 CPT1A ALB FBL HADH PDGFRB DYNLL2 VASP FCGRT TMEM119 SAP18 HSP90AB1 RBM26 CUL5 CD93 QARS1 DERL1 FAM50A ERBIN GSPT1 CDC42 WBP2 RPS2 HK3 NDUFS2 PRXL2A EIF4A2 EHD2 NUDT2 PALD1 CTSC ACTA2 FAM162B SH2D4A PCBP2 PECAM1 PSMC4 OLA1 RPLP2 TNPO1 PRDX6 CCDC6 NPEPPS GABPA EP300 TPPP3 AS3MT
Column: jciinsight-9-181228-s144.xlsx-5_90min_dependent-Unnamed_1

Genes (355): MCAM SRSF1 SRSF3 CRYAB PURA GNB2 CTTN FNBP1L DSG2 UBA52 ATL3 POR HAGH SCRN3 SRSF6 GNAS CRIP2 ELAVL1 CCT2 MRC2 KRAS ALDH1A1 NPEPPS NNT PRDX6 SRRM1 TTN HDGF MYH10 HNRNPH3 GPI NDUFS1 GLIPR2 RPS25 CD44 ACIN1 HNRNPA2B1 SRSF7 FBL HNRNPA3 PDHA1 ARF6 HNRNPD RBM8A RPS7 ALDH1L2 PECAM1 PON2 ALDH3A2 PSIP1 SRSF10 IK FSCN1 RNPS1 NONO SPON1 CLASP2 TJP2 H3C1 KRT15 SLC27A1 EIF1AX ETFDH MESD NUDC VAMP3 EIF2S1 TPPP3 CMAS CBX1 MTARC2 LASP1 JUP FABP5 HSPA4 SNRPD2 CPM LYVE1 RHOA HDGFL3 CRYZ RPS23 ANXA2 RPL10 PPP1R14A CHD4 SPTBN1 KPNB1 TTC38 APEX1 TMT1A SNRNP70 NRP1 ANXA6 HMGB2 TCP1 SRRT CES1 SNX5 RPL17 MTREX CYB5R3 SET TMA7 SARNP H2AZ1 CTBP1 GUK1 FETUB CFL1 PDAP1 RBM39 SMU1 CCAR2 ALCAM VDAC2 GAPDH HNRNPAB SNRPA LMNB1 RCC2 RAP1A MAP4 UGGT1 PDLIM7 RARS1 RPS14 BLVRB SELENBP1 PTGR1 CD47 CDH5 OAT KARS1 SF3B2 TARDBP GFPT1 RAB14 ZC3H18 CS FBN1 BCAP31 CKAP4 LMAN2 LUC7L2 EIF3L RUVBL1 CCT7 CBX3 NUCKS1 SAP18 CDK6 GNB1 SERPINA5 XPO1 CSRP1 RALA DYNC1H1 SUB1 LRPAP1 FHL1 PSMB4 PSMC1 SARS1 HDGFL2 STXBP2 FCGRT RTN4 RBM14 SEPTIN2 ARGLU1 RPA1 SLC4A1 LIMS1 GNB4 CAV1 RPN1 RPL22 DES HNRNPR IFIT5 RAP1B CSE1L TGM2 ABHD14B BCLAF1 HNRNPC MYOF ARHGDIA KRT8 RO60 ASPH TMED7 CORO1C SLC25A6 CAND1 ITGA1 THRAP3 GPC4 BTF3 NID2 SMC1A ZC3HAV1L VPS35 GNA11 CNN1 H2BC15 RPL30 BTF3L4 TCEA1 RAB6A CCT5 CIRBP ARL8B DNAJC8 HMGN3 PPP1CA CHMP4B HNRNPA0 STOM ATP2B1 RRAS2 AK3 KTN1 GNAI2 GUSB EZR IGF2BP2 CAV2 TRA2B SERPINB1 DCPS LRP1 SEC22B LUC7L3 VDAC3 RPS3A TPI1 UBAP2L CAPZB GPRC5A TMED10 EPCAM HNRNPA1 CAMK2D SORBS3 UBA6 RSU1 ATP5F1A STAT1 EIF4B HADHA COPB1 HCFC1 THY1 CAVIN2 EFHD2 TAGLN HNRNPM EIF4H SLC34A1 PTBP1 U2AF1 FUS PNN SAFB LMNA CLINT1 PRKACA CSRP2 CTNNB1 BCAM ATP1A1 IGF2R UTRN PCBP1 PDLIM1 CORO1A F11R SSB IMMT MME RAB7A SNRPD3 NUCLEOLIN RPAP3 CSPG4 MYEF2 CANX CCT8 NSFL1C FARP1 RABGAP1L EEF1G GNAI3 LMNB2 HMGN1 IPO5 RAC1 YWHAQ PPIB CAVIN1 CTNNA1 CNN3 STAMBP SF3A1 RBMX RPS4X CD9 HNRNPH1 RPS5 CDH1 PHB2 NACA COPA YES1 TKT CAPZA1 CYFIP1 RAB1A ITGB1 CCT6A ALB CPNE3 SLC44A2 RHOJ ICAM1 EWSR1 FGG RCN2 TMPO SNRNP200 CALD1 ISOC1 ATP5F1B H2AX RAB21 ANP32A ANPEP EPHX1 FARSB MATR3 PPP1R12A CAPN2 ESD GOT2 RDX CDC42 SERF2 DSTN NAXD GSTA4 AP2A2 LMO7 CA2
Column: jciinsight-9-181228-s144.xlsx-6_Diff_expressed_proteins-Unnamed_2

Paper: PMC11457856 (part 2 of 3)
